Paper: PMC11831233 (part 18 of 20)
Gene lists read by software from the paper's tables and supplementary files (Rummagene). Names were converted to human gene symbols, whatever the organism studied; row order is not kept.

Column: NIHMS2052781-supplement-7.xlsx-LNCaP_CDS_725_QI_genes-LNCaP_CDS_QI_genes
Genes (720): PLCB4, TNIP2, NCAPG2, MIOS, LYPLAL1, TMF1, TBC1D30, RPS18, ZNF644, ARHGEF26, CMIP, NUDT6, RALGAPA2, TATDN1, JUN, RPL36, DLGAP5, RNF216, LRIF1, PTPRA, MYRIP, ASXL1, MAP4K5, RWDD2B, CARS1, IGBP1, TRAM1, CAB39L, DNAJC24, N4BP2L2, NUF2, SRP72, ZMAT2, PARP1, GPATCH2, BUB3, AVEN, DDX50, INTS6, PLK2, CWF19L2, CYFIP1, RNF34, DNAAF4, ALPK1, UBA2, RPL19, IMMT, CCDC28A, ADAR, DDX5, CHD1L, KNL1, POLK, PHIP, TSPYL2, GPBP1, NBPF9, ZFP62, MSANTD3, NKTR, TAF1, ARL14EP, HEATR6, FKBP8, TP53BP1, TTBK2, NBPF12, KIF3B, SERF2, IRF6, MTUS1, ETFDH, C10orf88, SMKR1, IFT38, AHCTF1, CHEK1, EPG5, ZNF286A, PXK, ATF4, NHP2, ATP1A1, FBXO25, RPL14, NAXE, DDX17, EEFSEC, CCDC125, CAMKK2, RBM6, KIF5B, TCTN1, PARPBP, EIF2S2, UBN2, TRMT10B, CCNB1IP1, MRPS31, RCAN3, DEK, HDGFL3, REX1BD, RPL39, TAF1D, RPL3, HEATR1, QSER1, CCNA2, KDM5A, PTEN, MRPS10, POMZP3, ATP5PD, YWHAE, GCC2, DGKD, STAU1, MKI67, RNF169, RPL5, PTPN12, NARF, DIAPH3, TUT4, CENPH, TSLIG3A, USP36, ILF2, PLEKHA5, BAIAP2L1, MLF1, LARS1, ATF2, RSPH3, FOLH1, XPA, MAGOHB, SSRP1, ARHGAP21, RPL18A, CASC3, SWAP70, DTWD1, RNF20, DGKH, ZNF791, TTC27, PBDC1, HOOK1, CCDC191, EIF2A, TPT1, FANCI, CCDC88A, ZCCHC4, APPL2, PTMA, KIAA0753, SH2D4A, SPC25, ZNF511, TBL1XR1, PBRM1, HNRNPUL1, MARK3, TASOR, SUDS3, KRIT1, CSNK1G2, CDK5RAP2, FIGNL1, NMT2, TTC6, ROCK1, BAZ2A, FUBP1, TTC3, APPL1, NFAT5, TTF1, LBR, TIA1, FAM193A, TCEAL9, ODR4, SMC4, PCM1, ARFGAP3, TCEAL8, ITGB3BP, CLOCK, SLC38A10, RYK, IRF1, CEP57, LRP8, SLC16A3, LNPK, RBM39, LUZP2, EPC2, MIPOL1, NDUFAF7, EEF2, EIF2S3, CTNND1, SNAPC4, SENP6, SLC39A7, IARS2, RMP64, NUCKS1, SPDL1, ANKRD49, NUCB2, NAV1, ZNF830, NUFIP2, DNAH14, CEP57L1, ZNF227, SETD2, IMPA1, TFDP2, MGA, ZBED5, EHF, EPHA10, SKIC3, KIF20B, CFAP36, SMG1, STMP1, SMC2, METTL6, RRM1, LUC7L, MRTFB, HMGXB4, DDX19B, ACSL1, LPIN2, EXOSC9, RPL11, MPP3, HOOK3, ANKZF1, PIAS2, NCBP3, CCDC77, FRG1, TBC1D5, RPS6, RAD54L2, RAD1, KCTD20, TECPR2, PFDN1, MYO9A, WSB2, DMXL2, CDKN2AIP, SIL1, SIRAL2, USP40, STAM, GLG1, PIK3C2A, ASH1L, DPH6, DSEL, SLC30A9, KIAA1958, CFAP69, CCPG1, SETMAR, CLCN3, SGO1, RO60, RPL18, BRD9, SFXN1, BRWD1, METTL16, CIRSR, STX17, RTN3, SLC20A1, WNK3, RUFY1, SVIP, CCDC66, PRKD1, GPATCH8, ZNF302, CFAP70, ZNF451, SETD5, PWWP2A, OSBPL9, APBB1, AASDH, PDE8A, SETDB2, ARL6IP5, DDX55, ASPH, OTUD3, RPL12, KIF15, SNUPN, ING5, RPS3A, MBTD1, NASP, OXSR1, ZBTB41, MXD3, BCAS2, AQR, TSC1, MCM3, CRBN, PNISR, USP27X, PLEKHA8, MPZL1, ADD3, NEMF, UGGT2, TACO1, EIF4G3, CTTNBP2NL, ARHGAP10, CAST, TTK, SPIN2B, SMC5, CCDC34, EPRS1, ICE1, KMT2A, FXR1, VTI1A, ARID4B, RPL8, NPIPA8, SPATA13, LUC7L3, RLIG1, NEBL, BBS7, RUFY3, USP25, FBXO21, NSA2, KMT2C, CEP126, GNL3, EXOC4, CASP4, AP2B1, SMARCAD1, BOD1L1, CCAR1, PDCD7, CUL5, FTH1, EIF3C, GZF1, CSNK2A1, CDCA7L, INO80B, ZFP90, SFPQ, TRIM38, ZNF639, STK4, PAIP1, RPS2, MND1, YTHDC1, SNRPD3, RPGRIP1L, TCEA3, PSME1, SNX5, ADSS2, CCDC14, R3HDM2, ZCRB1, BEX2, SNAP23, ZNF280D, MIS18BP1, THOC1, SRRM1, HMGB2, AIMP1, VPS8, EXOSC8, TAF15, CREB3L4, ATIC, TACC2, RFX5, KIF1B, ARL6IP1, REV1, GOLGA5, CCDC174, RSL24D1, SF3B1, MTFR1, PLEKHH1, PIN4, MORF4L1, ANO10, CALCOCO2, RPL31, RAD18, RSBN1, PIK3R1, PRKCI, AR, LARP7, USP4, KMT2E, ATP6V1D, ZSCAN32, MPHOSPH8, IFT56, FAM161A, ZNF148, RPS7, NPHP3, EEF1B2, RFC3, ARHGAP11A, BRD10, RPRD2, COPB1, DMAC2L, ZMYND8, RNF8, ZNF281, WASF2, RPRD1A, TSEN34, TPGS2, LRRCC1, THUMPD2, CKLF, RPS14, ST7, PTPDC1, PATJ, DHRSX, RAD51AP1, BAZ2B, SEPTIN11, EHMT2, KTN1, NKAP, GCFC2, PDCD10, COIL, PHF3, DENND4C, WASL, GKAP1, CALM3, CBX5, RCN1, EVC, NOP53, RBMX2, BAG4, SCAPER, ENO1, WWOX, SREK1, GNAS, DOCK5, SPG11, BLOC1S6, PTMS, G2E3, P4HA1, CALM2, WDR48, ZGRF1, IFT81, PPP1R21, RAB11FIP1, METTL5, PRKAR2B, JMJD1C, CYTH3, PTPN11, CIP2A, ATRX, RAD50, RBM41, IRF2, SMAD5, PHF20, USP42, BRCA1, NSRP1, FAM193B, FAM111A, SUCLG2, RPL10A, ASTE1, ZNF780A, CLYBL, NDUFA5, ZNF106, SEC63, POLR3GL, CEP162, GNPTAB, RYBP, VPS13C, PRPF40B, BPTF, ITM2B, SPAG16, ZNF764, SLC2A12, IST1, ZBTB1, TAF1B, RPF2, CHD2, THUMPD1, DCAF8, TOGARAM1, MARF1, ZNF677, BCAP29, RPL13, CRNKL1, PCLAF, ZMYM5, TFB1M, CENPE, MACO1, VPS13B, GPX4, RMDN1, ANKRD12, SCFD1, UTP14C, SPATS2, RPL23, HDHD2, ARL6IP4, RAB3GAP1, GPALPP1, NBPF11, MTR, EIF2AK1, TCF25, UGT2B11, STK3, SPICE1, POLR1D, ITCH, POLR3F, RFC1, MXI1, SNW1, NAE1, KLK2, DDX43, ZC3H11A, DCAF5, SPATA7, BICRAL, SETX, PRIM1, TTC14, BTN2A1, RPS15A, NFE2L2, BRD2, MRPS6, MED19, ARB2A, RSF1, ANAPC4, WDR75, MISO1, MITD1, ACTG1, USP3, CEP95, NUB1, GAPDH, PHF21A, FBXO9, EMSY, KIF23, PRKRIP1, RPS12, NFXL1, RBM5, TCF20, RBM27, WASHC4, MTIF3, ADI1, MORF4L2, S100A13, SMG7, LRRC37B, CCDC107, ZNF35, LRRC37A2, MYO10, NPIPA1, ODF2L, RPL10, FGFR1, TMX1, CCNL2, CCDC7, CCDC93, CCDC110, PHF20L1, BIRC6, SNRPE, NOA1, CENATAC, TIMELESS, RPL9, IFT54, MGAT5, RPS25, TRMT11, RPS24, ARL13B, BBX, ERCC6L2, HSF2, TBC1D32, ARHGEF40, GON4L, CHMP1B, RBM12, POT1, MAP3K20, DLG3, RPL22, NF1, PET117, RPL13A, EXD3, RBM33, TMEM60, NKAPD1, KIAA1143, HIVEP2, HDIP1, SMARCC1, NUP88, DNAJC1, CEP89, DDX3Y, FBXO28, DMAP1, MYH10, FARP1, TMTC3, SECISBP2, SAXO6, FOXJ3, SMARCC2, NUP107, HSPB1, ZNF276, PMS1, ZNF33A, SP100, PMS2, FNBP4, MTERF2, WDHD1, ZCCHC17, DAAM1, SHPRH, EPN2, BEX3, ALDH6A1, ATF1, OTUB1, CCDC91, CSNK2A2, STRBP, KLK3, IBTK, ZNF605, POU2F1, REL, PKN2, ECPAS, RPL6, RPS17, RLF, TUBGCP3, NSMCE4A, CCP110, DEGS1, UPF3B, UQCC6, MSH3

Column: NIHMS2052781-supplement-7.xlsx-LNCaP_CDS_714_QII_genes-LNCaP_CDS_QII_genes
Genes (710): SP110, CHD4, ANKEF1, ZNF181, NAA16, GPR158, SAP130, ZC3H7A, ZNF75A, ZCCHC10, STIM2, TACC1, GNL3L, POLR2K, HSPA8, PAPOLA, XPC, STK38, WNK1, MTRFR, HACD3, ENY2, NFX1, TLK2, FAM177A1, STIP1, RANBP3, EP400, CSPP1, TPM3, PRDM4, PTP4A2, MYBBP1A, DDX24, NAT10, LARP4, SPTAN1, HPS5, MLEC, UVRAG, OCIAD1, LCOR, BRCA2, SPHK2, GAPVD1, NCOA2, KRI1, EEA1, LRRFIP2, MYCBP2, LSM3, WASHC2C, GTF3C1, TIMM44, KCTD5, IPO8, MBD2, KMT2B, APLP2, ZNF274, UXS1, PSME3IP1, CPE, MSL2, PDCL3, DDX20, UBALD1, NCOR1, GOLGB1, AGPAT3, CDC27, HIPK2, PABPC4, USP45, RPL28, NEK1, GNL2, SUPT6H, MAPDA, CMAS, SNRPC, SRSF10, URI1, CAMSAP2, WDR70, WDR12, RRP8, GRK2, E2F3, ATRIP, TMX3, SLC33A1, REXO2, VRK2, U2SURP, NCAPG, MRPS34, PFDN2, SUGT1, DDX54, MYO5C, NAPRT, ARHGAP35, CERT1, CCDC138, IRAK1, DCP2, PPP4R3A, BCL2L13, FAM204A, PIK3R3, CDC6, GTF3A, USP8, PPM1G, MYO5A, DHRS4, USP47, NF2, WBP11, HERC1, TBC1D14, ZCCHC2, SMN2, AGAP5, GTF2F1, AGAP6, DSTN, PDCD5, VBP1, LTN1, C12orf43, MAP9, SLX4, PPP1R7, SYNCRIP, LAD1, MED15, EIF4E2, YAF2, ZNG1A, SON, GLMN, PINX1, PPP2R5A, ELOF1, MSL3, BRD4, WWC3, PPA1, SKI, SANBR, FNBP1L, CFAP44, PTPRM, CKAP2L, SMARCA4, PACSIN2, LRSAM1, MMAB, TDRD3, VPS4B, SUPV3L1, NOSIP, ANKRD11, PKN1, ELOC, PRKAR2A, PPIP5K2, DDX19A, SLC19A1, WDR3, ATP5ME, NBEAL1, KAT2B, RWDD4, POC5, NOL8, DNAJC10, DSC2, EDRF1, PLEKHM2, SUPT16H, ZRSR2, ZNF440, RBM25, CANX, CAPRIN2, NOL11, ACSM3, PPP2R2D, IVD, LACTB, SURF2, MTDH, RBBP6, DDX46, RALBP1, TADA2A, STX2, VPS36, EVI5, ATAD2, NOP56, MBOAT2, CMSS1, DEPDC1, BCLAF1, COL7A1, SLTM, NAP1L1, PDCD4, SRP14, CEP164, RBIS, HTT, RDX, CLTA, CNOT2, CALM1, CWC25, C15orf40, ROCK2, CDK1, NRIP1, MCM3AP, RAB11FIP2, CCDC25, EDF1, C1QBP, ATPAF1, PRKDC, RIGI, ZNF638, ABCF1, FBXW11, TMEM87A, CDC42BPA, TRMT10C, CCM2, COX16, ZNF322, TBC1D1, NOPCHAP1, ZNF770, IPO5, CSNK1A1, EIF2B4, ASRGL1, MPPE1, UGT2B28, SUZ12, PRPF38B, CCT3, NMT1, EXPH5, TRMT6, KIN, SAMHD1, GUF1, NOL10, MINDY2, RBM10, PPP1R13B, WAPL, ARFGEF1, TGS1, PPID, SLC9A2, DNTTIP2, NUP58, INCENP, MARVELD2, SIPA1L1, ZNF326, EIF3M, PPP4R2, KIAA0232, HMGB1, DHX29, KIF1C, ARID5B, MEGF8, REV3L, PABPC1, ZNF652, PARP2, DNAJC9, CHD7, RAP1B, SELENOK, EIF3J, UGGT1, MLLT3, DNAJC8, SOD1, DDX21, PSMA4, MRPS28, GATAD2A, GARIN5A, GOLGA1, RSU1, FERMT2, HNRNPA3, NFATC2IP, RALA, NDUFAF2, NOMO3, DBF4, MLST8, VPS13A, NRDC, SZRD1, POLR3B, GADD45GIP1, SART3, TSLIG3C, PSME4, ANP32A, MAZ, DIAPH1, BLTP2, RECQL, TOP1, DKC1, ISG20L2, U2AF1, QRSL1, ETF1, MFAP1, NDUFA11, ADD1, CEP104, RWDD1, RPN2, PKNOX1, VPS26A, LAMC1, NOMO1, MAD1L1, TRIM33, PPFIA2, PPFIBP1, ING3, KRR1, COA8, GRK4, GOT2, SEC62, RIMKLB, TERF2IP, NBAS, SOCS4, UBE4A, AZGP1, MCM10, STAG2, CCNE2, NARS1, MRPS9, FIP1L1, ZFAND2A, CCDC127, DDX1, NSUN5, CUL3, KIAA0040, EPS15, TERF2, TTC21B, SBNO1, SRFBP1, IQCE, PA2G4, BAZ1B, YY1, HERC2, DDX3X, CNOT10, DZIP3, GPATCH4, MPHOSPH9, TBL3, AP1B1, PYM1, APBB2, RARS1, RTF1, IFRD2, COBLL1, KCMF1, HAUS8, COX4I1, AGFG1, SAP30BP, MRPL1, KPNA6, GRHL2, MPHOSPH6, MYO9B, RSL1D1, CHKA, CLK1, SRP68, GOLGA2, ANLN, TRIP4, PUM3, DRAP1, HADHA, SURF6, ASPSCR1, NAA60, PCDH11Y, GUCY1A1, TTC1, SMARCB1, DYNLRB1, ASNSD1, CCDC43, MEF2A, NETO2, NAA25, DYNC1H1, DRC9, ATP5F1C, SNRPD1, TLN1, PAK2, GIGYF2, GART, AGAP4, LACTB2, RPP14, GNPDA1, APC, SFSWAP, ENDOD1, CSTF3, KIAA0586, PRCC, ZBTB35, AGGF1, PARP9, JAKMIP1, RPP38, ZBED11, KIF5C, USF2, CCT8, AIFM1, TIMM21, SEPTIN10, WWP1, EWSR1, MYH14, AFG3L2, ZNF800, B4GALT1, ATG4C, TPX2, PUS7L, GLOD4, PNN, WHAMM, PPFIA1, AKAP8, FBF1, C11orf58, ATP2B1, UTP4, TAX1BP1, ZNF267, MKLN1, FYRD1, MRPS22, POLE3, EXOC3, COQ10B, NUP50, UTP14A, ASCC3, ARHGAP39, NOP16, GLRX2, ILF3, TRIM4, MED13, EIF2B5, ST13, TASP1, NIFK, MAGI3, CAPNS1, FASTKD1, PDCD6IP, UBN1, SRGAP1, METRN, EXTL2, PPP2R5D, BTAF1, PON2, AKAP10, HELLS, PSMA3, OSBPL2, MRPS5, NOMO2, UTP3, PHF14, ATG12, FAM133B, SLF2, STARD10, SETD3, ZNF43, CCDC137, CAAP1, CCSER2, ZNF101, OGFOD1, VPS35, EPPK1, FEZ2, RNF168, FAT1, HSP90AA1, NPIPB4, CARMIL1, MDN1, TRIM24, PCYT1A, OLA1, PTGR1, LZIC, DCBLD1, MIDEAS, CEP41, FRY, CWC22, HSPD1, PSMD1, NDUFV3, CALD1, SRRT, NVL, SMIM15, CHSY1, INO80, SMCHD1, PCF11, TDG, PRPF39, ATP8B1, CDK11A, HSPA4L, USP7, UBR5, PSMD7, PPCS, CAPRIN1, PDIA3, DNMT1, MRPS25, APRT, CARS2, EBNA1BP2, RABL6, SRCAP, HSPH1, FAM111B, ZMYM4, MED1, REXO4, SAFB2, LSG1, CDCP1, DDX27, MAP3K4, FLII, SEC23IP, CHORDC1, DCUN1D5, NOP58, VRK1, BBS4, ALAS1, DENR, PEX1, MAP4K4, DST, NBN, RPS6KC1, SNRPF, GOLGA3, CEP120, FKBP5, UIMC1, GPATCH1, DICER1, ZNF675, EIF4E, SPAG7, GLO1, UTP15, NOL9, FOXK2, XRCC5, CLASP1, NOLC1, YTHDC2, RPL35, SEC11C, PTRH2, TAB2, ESF1, PDCD11, PMM2, CDKL3, LRRC47, SCO1, ZWILCH, EXOSC10, SEPTIN7, RIPK1, MCM4, GRK6, KIF20A, CEP350, RMI1, DNAJC25, SLF1, EIF4G1, IQGAP2, SPAST, INTS10, TMEM97, SDAD1, ITPRID2, GSPT1, ZCCHC9, SRBD1, ZC3HAV1, KIDINS220, NOL7, DNAJC7, SLC25A13, NUDC, MTRF1, BIRC5, CHAF1A, MAP1B, ANKRD17, RANBP2, HNRNPK, THAP12, ME2, PSMC3IP, TBC1D12, ADAM9, IDI1, TSTD2, MECP2, XRCC6, SHOC2, SPAG5, SYNE4, ERCC5, GTSE1, TRPM7, IKBIP, PEX16, ZC3H15, COG4, TNRC6B, GEMIN5, BLM, OSBP, PHAX, ZCCHC7, GAR1, CDC37, ETS2, EIF4G2, NPM1, TOP2B, NRP1, CAMSAP1, MYO18A, SPRTN, PELP1, TXNL1, SIN3A, KIF22, PSMD12, CDC123, EZH2, DHX16, FRYL, DNAJC2, DUS1L, HCFC2, SNX1, TPP2, CUL1, TPM1, IP6K2, NPLOC4

Column: NIHMS2052781-supplement-7.xlsx-LNCaP_CDS_821_QIII_genes-LNCaP_CDS_QIII_genes
Genes (818): SEMA4D, ARPC2, TBCA, PDE4DIP, BRIX1, PSMC1, PHACTR2, KAT6B, SMU1, DDX52, RAB21, RIOK1, NOP14, GTF2E2, RAP1A, ELOA, TRIM25, RCC1L, DHX15, KPNB1, HSP90AB1, C6orf62, ZHX3, ZMPSTE24, TAF3, MRPS35, OBI1, TMEM18, METAP2, WBP4, CSNK1G3, BZW2, MAP4, MPHOSPH10, OS9, CALR, NLRP2, TRMT13, SMNDC1, SBDS, PSMA7, ORC2, MDC1, NDUFV2, ARID1A, TCOF1, CTR9, TMX4, CDK19, MYO1B, MYCBP, DNAJB4, DDIAS, USP9X, GSPT2, ATP6V1E1, CACYBP, ACSL3, SMS, RBPJ, CPLANE1, DNAJB6, HMGB3, ACOX1, SRP19, HJURP, KMT5A, SNAPC5, MATR3, BCAS1, SKA3, ARID4A, SLK, PER2, CPSF3, FKBP15, RALB, SUPT20H, CRYBG3, ARHGEF12, POLR3D, PIR, ZNF721, SHLD2, COPS2, ZZZ3, ZFAND6, ZNF746, UBE3B, CFL2, MTNAP1, MED13L, PACS1, TCERG1, BCAP31, HNRNPAB, ARPC5L, NDUFB9, KARS1, CARNMT1, WDR33, AATF, FAM13B, DNM1L, BRAP, UBE2V2, FAM32A, API5, HNRNPC, NOL3, SEC14L1, C9orf78, GHITM, OSER1, DNAJC13, ZC3H4, C1orf21, UTP11, ERLIN1, RRS1, USP10, SPTY2D1, MRPL21, INO80E, CHCHD1, EFCAB14, EHBP1, ZNG1F, ZNF433, RITA1, TAOK3, ERICH1, NEK11, ZBTB24, TBC1D22A, SUCLG1, TCP1, SMARCE1, YWHAH, DROSHA, MTRF1L, HNRNPR, VAPB, DCAF6, CCDC6, LRPPRC, IQCB1, PTTG1IP, IRAK4, ABCC4, GOPC, CD2AP, USP16, LIFR, CLTB, TMEM126B, PAXIP1, SAP18, HIRA, TBCD, COX19, NAP1L4, KMT5B, MRPL35, DNAJB11, CHMP2B, LENG1, HYOU1, CHM, IL6ST, NRBF2, MRPS33, RBM42, USP37, ZNF354A, CLPTM1L, UBXN2A, MEAF6, QTRT2, FAF2, DAXX, ZNF512B, ACBD3, WDR36, CMC1, SYF2, EFR3A, ABCC5, TM9SF3, DYNC2H1, TFG, TOMM34, SLMAP, TRA2A, SMC1A, MFN1, SLC4A1AP, METTL8, CCDC47, OPA1, CCDC117, ATMIN, RPL37A, CPD, HNRNPDL, PDXDC1, EAPP, UBR1, NUP214, FSAF1, MYL12A, TMCO1, GFM1, ANAPC5, NCAPD3, CSGALNACT2, SUB1, FNIP1, CYCS, KIF1A, DDIT3, SMAD1, NEDD4L, MTIF2, TARS1, EZR, DHX9, SLC12A2, YME1L1, ING2, MBTPS1, SMG6, PDHA1, PNPLA8, ELL, DHRS7, ZHX1, PTCD3, CLIP1, DNAJC3, HERC3, STAM2, KDM2A, TWF1, UBAP2L, TRIP11, HNRNPF, ZFR, AFDN, MICAL1, LLPH, BTBD7, TIGD7, GULP1, LIMCH1, C3orf62, PSPC1, CCT2, EXOC5, SAT1, SFMBT1, BRMS1L, ELL2, ORC6, GGPS1, ANK3, BRD8, PPAT, LETM1, ZFX, ZKSCAN5, ZNF587B, JPH1, POLR3A, POLR1A, TOR1AIP2, RBBP4, ACBD5, TMED2, LIAS, GALNT2, STAG1, NUFIP1, LAS1L, ZFAND5, BIN1, MAPKAP1, PSMD14, ACADM, TRMT10A, VEZT, CREBBP, GID8, TIPIN, ZBTB7A, VIRMA, PALS1, LMBRD2, C5orf24, DNAJC21, APEX1, TKT, NCAPH, TBC1D23, ZNF714, G3BP2, ST6GALNAC1, BCCIP, SEPSECS, DNAAF2, ACTR3, HDLBP, TMEM131L, PPP2R5E, FNBP1, CFAP68, USPL1, BRF1, INTS13, ITSN1, ORC5, SPA17, TUT7, STT3B, HSD17B4, POM121C, RPAP3, MTOR, TSPYL4, RPGR, SMG5, ANKS1A, UTP20, HNRNPA2B1, EIF3A, SLBP, DNAJA1, FRS2, MALT1, PRKACA, ZNF585B, VCP, WASHC3, CEBPZ, CEP55, FYTTD1, C1orf52, LARP1B, BAZ1A, PRPF8, MIMS1, AFF1, BZW1, NIPBL, ERBIN, NUBP1, STAT1, POLR2B, HSPA9, ARHGAP18, KPNA4, FHDC1, RRP1B, ARFGEF2, SPRYD7, CADPS2, ATN1, ATE1, H1-2, RAB2A, CCT6A, PCNX1, UTP23, PRDM15, TTF2, SELENOS, STXBP5L, PRPF3, EIF5, CCT5, CSE1L, CEP63, USP9Y, AFF3, ITPR1, RANBP1, RBM23, TXNRD1, CHAMP1, SNRK, TNRC6A, C19orf53, SREK1IP1, FBXO16, CTNNBL1, DIDO1, SENP2, ZNG1E, MIX23, HAUS1, DAP, UBE3C, CCZ1, PDAP1, SSX2IP, AGL, LAMA3, MYH9, SH3GLB1, ACTB, IFNAR1, ZMYM6, DDHD1, CWC15, SART1, SMAP1, EIF1AX, YBX1, TRIO, MPRIP, KRCC1, PUS7, FAM135A, ZNF75D, CKAP2, LARP4B, SPAG9, ANGEL2, REXO1, ZNF557, DBI, DTNBP1, VCPIP1, PAGR1, NBPF1, MRPL32, PAK1IP1, UBR4, CDK11B, THRAP3, DCLRE1A, NFIL3, SNX4, DYNC1LI1, RRBP1, TAF13, GOLIM4, UBAC1, ITSN2, UBE2K, IK, FAM107B, HSPA14, SNRPB2, LMTK2, CROT, HNRNPU, UPF3A, RBM19, SCP2, CEP192, RABEP1, GTPBP4, XPO1, SLAIN2, ST7L, DTX3L, NDC80, ATXN2, SPOUT1, RBM8A, FTSJ3, LTV1, FAN1, USP14, TRAPPC8, RRP15, POP1, PARN, CFAP263, YWHAB, ARIH2, PRPF40A, ESCO2, ZDHHC3, ZNF385B, CDKN3, DMXL1, STXBP3, PPP2R3C, CUL2, BICDL1, HNRNPD, NOM1, SLC4A4, PDIA6, FAM114A2, CLPX, UCHL5, HMGN5, KPNA3, HAUS6, DHX38, CASK, CYP51A1, RTF2, COPS7A, DSG2, SEL1L, HDAC2, DNAJA2, ZNFX1, KIF13A, CLTC, POM121, PPP1R12B, TTC8, HIF1A, LAP3, TACC3, NAA15, FGD4, C1orf116, SYTL2, PPFIBP2, TOMM70, BROX, CENPB, ATG3, RAB8A, STRN3, IRX3, MICU2, SF3B2, IREB2, TIPRL, CLCC1, XRN2, HNRNPM, RPAP2, MRPL47, HUWE1, SLC4A7, ZNHIT1, MAK16, SRPRA, POLR1F, RPL26, CCNB1, EHMT1, PRPF6, COX6C, SRP54, ZC3H8, PDE3B, ARCN1, MARCKS, ARHGAP5, SIN3B, SACS, ETAA1, CDCA8, HSPA4, SNAP29, SRPK1, DDRGK1, PAFAH1B1, ARHGAP28, STIL, COPS6, ZNF195, PWP1, MRPL33, SIPA1L2, CLINT1, HMGN3, SCYL2, TUBGCP2, UQCRB, TIMMDC1, PSMD8, AGPAT5, ABRAXAS2, HNRNPH3, GCN1, SUPT5H, USP15, TFAM, KIAA0319L, CYTH1, MCM6, SLC35B3, CAPN7, PHRF1, RPL7L1, MAN1A2, RPL38, DDX10, PSMD2, KANSL3, B3GNT2, RPF1, CDV3, MTMR2, RBBP8, SNRNP48, TYW1, IGHMBP2, LEMD3, MIER1, HIRIP3, NELFCD, UBE3A, RPL26L1, CNTLN, PDIA4, KCNMA1, SIPA1L3, PTPN2, TMA7, TRUB1, UCHL3, CCNT2, SNX2, PPP1R12A, IARS1, REST, SPEN, ATF3, KIFAP3, CDC37L1, SLC39A10, POLA1, TRMT1L, DDX31, MTERF3, TASOR2, GPANK1, USP33, GNAI1, LSM14B, NUDCD3, KIF21A, SNX13, GTF2H1, DDX23, ZNF200, HDGFL2, RBM17, DAP3, MARK2, NCOA4, GBP2, MRPS18C, OSGEP, CBX3, SIRT1, SPATS2L, SESN1, TADA2B, ICA1L, ATP5IF1, SAFB, PCNP, NIN, SRSF3, CDC42BPB, UTP18, ZNF143, PDRG1, TMEM165, TXLNA, FAM50A, CDH1, ZC3H14, POMP, MTRES1, ATP5F1E, ZC3H18, PTPN1, HSPA5, NLN, R3HCC1L, PBK, LYRM7, RPS27L, RPLP2, TARDBP, MAP7, CNOT4, CSNK2A3, SKIL, RUVBL1, PRRC2C, GPN3, RAB10, PHTF2, USP1, ZMAT1, SELENOP, TSR1, MTHFD1, UBP1, CCDC90B, EP300, BOLA3, PCNT, LYRM1, KCNN2, NANS, GPATCH11, GBF1, MRPL58, NUP85, PPP2R5C, NUCLEOLIN, ISCU, PPP4R1, MELK, RIOK2, NUP155, SETBP1, LYAR, UBE2O, CCDC186, NUP98, PRDM2, MSANTD4, WDR43, RXYLT1, PHF8, SSB, CHD8, TJP1, IFT57, SEC31A, CHMP4B, ABCE1, ZC3H13, METAP1, L3MBTL2, UBE2E2, GALNT1, SMARCA5, EPHB2, STK39, HELZ, PNO1, PSMC3, ERCC4, SLC39A6, TXLNG, TMEM131, FAIM, NAMPT, TYW3, NUP153, MXD1, FAM117B, TMEM237, BRD3, FAU, MME, POLR1G, ATP2B4, USO1, PFDN4, AURKA, SUGP1, CDC40, PPM1K, RAB14, UBA3, ZFHX3, POLR3G, HMOX2, UBA6, MAOA, RBM28, LPIN1, CUX1, BMS1, GRPEL1, NCAPD2, HNRNPH2, AP1G1, PPP1R10, OSBPL8, LIG4, R3HDM1, DDX49, FAM216A, FCF1, TDP2, FZD3, ATOSA, AP3D1, MPC1, TRIP12, FYCO1, PRR14L, PDZD8, SYAP1, SNX29, SET, CCT4, TRIM37, ZXDC, ZNHIT6, MDM2, ENOX2, SH3RF1, KAT6A, SCAF11, GTF2A1, YWHAZ, TANK, UBTF

Column: NIHMS2052781-supplement-7.xlsx-LNCaP_CDS_746_QIV_genes-LNCaP_CDS_QIV_genes
Genes (742): NPIPA7, TBC1D15, KAT7, BUB1B, CEP70, TOPORS, AEBP2, UAP1, FAM234A, NR2C1, ACTR6, UBR3, ZNF217, ARFIP1, LRBA, ZBTB38, OXCT1, PAXBP1, RAD21, HAUS3, THOC7, ATP2C2, NCOA1, TRAF3, GOLGA8B, SMAP2, UBXN4, EIF4B, ZNF507, SRSF5, PAWR, NACA, SLC23A2, EMC2, NBPF15, NDUFS6, SH3D19, RTN4, DCTN2, ENAH, TCF12, CCDC18, TTLL3, HTATSF1, FAM114A1, PRC1, BRD7, HMGN1, PSIP1, DNAJC17, FBXO5, RPS6KA5, GOLGA4, KRAS, DDX59, MNX1, NSD1, CENPK, DIS3L, FN1, EIF3D, TCEANC2, SLC35A3, ANO6, TSG101, RPL29, RAI14, HDAC6, MYC, ARHGAP29, ASAP2, PPIG, DSP, PIGS, CEP152, CDK7, TMPO, THUMPD3, CBX4, TTLL5, KPNA5, TET2, ANKLE2, COPB2, PHF10, NOSTRIN, KLHL23, XPOT, MAP3K2, MLH3, KDM6A, PALB2, HPF1, PRR11, NBR1, RAPGEF2, FBXO11, TRIT1, HECTD1, BDP1, LEO1, PAIP2, SCML1, ITGA6, IMPACT, NEK4, NFRKB, SRRM2, IGF2R, TPR, RPL34, ZNF189, SPIRE1, THAP5, MICAL3, NKRF, JMY, NCOA6, EIF3H, SMYD3, TAF11, MTF2, GOLM2, CHRNA5, PAICS, EIF2AK4, COQ2, RASA1, NCBP2, FAM13A, CETN2, SNRNP27, AFF4, STEAP1, SESN3, ZMYND11, CDK16, DDX18, DHX36, RPL37, DIAPH2, WRN, TRRAP, ZMYM2, DNAJC19, STX12, GMNN, TSHZ1, ETV3, RPL7, CHMP4A, TERF1, ADCY6, PDS5A, NCOA7, NCKAP1, SYNE2, CDC73, CDYL, ATF6, GFPT1, TVP23B, VEGFA, DHX40, SUGP2, NONO, GOLM1, RBFA, ATP11B, CTCF, NAPG, LARP1, KIF3A, SRSF6, IFT20, SENP1, SRPK2, SEPTIN6, AKAP11, EPB41, CHD6, ZNF611, BUB1, RNF113A, PLS3, BTF3, HP1BP3, NSMCE2, SECISBP2L, CENPT, TNKS, CEP85, PARK7, PPIL4, KIF4A, RHOQ, CENPU, ZNF207, TTC32, TOX4, CNST, RB1CC1, EIF4ENIF1, SMARCA2, CILK1, KDM5B, CDC5L, CPAP, IRF2BP2, BICD1, PDS5B, FAM217B, TBC1D8B, DLG1, SLC9D1, FZD6, NAALADL2, CHD9, MPDZ, SUCLA2, THRA, HMMR, ADGRG6, MYNN, DYNC1LI2, USP6NL, TMEM161B, ACBD6, ATP5F1A, LDHB, PBXIP1, ARHGEF35, RNMT, RNF111, FBL, RPS8, MESD, NAA35, NFIA, ETV1, NPAT, N4BP1, RPS5, ANKIB1, SH3KBP1, XRN1, GGNBP2, DOP1B, MAPKAPK2, USP53, NSL1, ENSA, ZNF701, CHD3, RIMS1, MRE11, SNAPC1, ZFY, SGO2, RPL4, OGA, LMNB1, CFAP97, LRRC8D, GALNT7, STMN1, BARD1, CDC16, DNAJB14, PRP4K, MED30, YEATS4, METTL18, SMN1, NUSAP1, TARS3, RAB5A, ASAP1, COBL, HSP90B1, ZBTB40, RPL23A, FRA10AC1, CPNE3, PHF2, ARL3, RPS20, ZNF236, EIF1AY, PRUNE2, MAGED1, FAM76B, ZNF33B, C8orf33, ARFGEF3, ACAT1, LRRC27, EML4, RBL2, DDX42, MYEF2, RNF214, FAM120C, CCNL1, SP1, THOC2, PKIB, SLU7, MICU1, RERE, MPLKIP, ZNF600, PHF12, GTF2H2, ASXL2, CEP170, MED4, RUFY2, SAP30, RPL41, PPP2R2A, LRRFIP1, FKBP3, SOCS6, JARID2, GTF3C3, HBS1L, LIMA1, NBPF10, FBXW7, STK33, KDM1A, SMIM11, RCOR3, HEBP2, DOCK1, USP34, ARHGEF5, HDGF, DUT, UBAP2, CEP250, WASF3, TCEAL3, PHF6, ZNF552, RSBN1L, ZNF318, NPHP1, OTUD6B, VPS41, PPP1R2, ATM, CLGN, RAD23A, MACF1, BRPF3, RBSN, ZBED4, AP3B1, ERI2, TPD52, TCEA1, PPP2R3A, ITGB1, UBFD1, CTDSPL2, RBM26, CUL4A, MNS1, TTC17, EEF1A1, SERBP1, USP46, ZKSCAN1, KATNA1, HOMER1, SKAP2, FMR1, TRPS1, DEPDC1B, DYRK1A, CCSAP, EPC1, UBE2Q1, GAS2L3, RGS10, TTLL7, GRIPAP1, NOB1, EZH1, ZRANB2, OGFRL1, SAMD1, GABPB2, IFT74, CGNL1, RPL7A, PIK3C3, RHOBTB3, TRIM56, DDX11, BNIP3, SDCCAG8, IWS1, ERC1, TCFL5, VTI1B, PTPRE, RAD54B, RTKN2, CEP97, REEP3, NFKB1, LRRC49, CDK13, HIVEP1, PPP1R15B, MIA3, RANBP9, UVSSA, FBXO34, CENPQ, DGKE, KIAA1217, QKI, CEP83, ZNF839, TANGO6, TMOD3, SLC5A3, SLC25A24, OXR1, USP48, PHACTR4, SPCS2, C12orf75, SUCO, MSL1, PARP4, TBC1D20, OSGEPL1, NDUFS4, TCEAL4, KIFBP, ACIN1, OMA1, LSM14A, CYP20A1, RNPS1, CEP128, STAMBP, ICA1, ELAPOR2, MRPL19, MCPH1, EXOC1, ABL1, CBX1, IFT88, PNRC2, FER, AIDA, NEDD9, NSD3, TOPBP1, SYNRG, CCDC59, CLMN, KIF14, ALCAM, PSMD4, ATG14, LETMD1, ZNF480, HNRNPH1, OTULIN, PHLPP1, APP, SRSF11, ACACA, KIF11, CFDP1, UBTD2, BAG5, PRRC2B, KDM7A, TNKS2, RAB8B, MSI2, DHX8, BCOR, CENPC, DMTF1, PRR13, SSBP1, SMC3, BUD13, RSRC1, ATXN3, ZNF415, SCNM1, CCDC112, LONP2, EIF2AK2, FAM162A, CCDC150, HLTF, ATF7IP, PPA2, FGFR1OP2, HNRNPA1, RSRC2, WDR45B, NUDT9, ASPM, PALLD, BLTP1, CENPF, EMB, CDADC1, MCUR1, RCOR1, ME1, MYSM1, L3MBTL3, TRIM44, TAF2, MAPK6, NUDCD1, CTNNAL1, CABIN1, ABCB7, TEX2, PNRC1, TFPI, RNF213, UFL1, RAB3GAP2, DNAH5, YES1, NCAM2, LMAN1, NHSL3, AKAP9, ZNF518B, C20orf96, SF1, RPLP1, CCDC88C, AKAP13, TP53BP2, HNRNPA1L2, AHNAK, TMTC4, BTG3, KLF3, MAPK9, OSBPL1A, TES, NFE2L3, ETFA, CCDC50, YLPM1, TMEFF2, AHI1, SRSF4, PLEKHA3, GDF11, NCOR2, SCAF8, CETN3, SLC16A1, GOLGA8A, TOP2A, UBXN1, GSE1, PARD3B, SPECC1, SNX6, ARGLU1, OTUD4, RPS13, SNRPA1, RAB4A, RPS11, UBR2, ERLEC1, GTF3C6, PCMTD1, RPL21, SHTN1, KNOP1, NUMA1, HDAC1, ESCO1, POGK, ADNP, NSUN6, TMEM183A, ODF2, EBAG9, STK24, SEL1L3, COX20, USP24, MTREX, CPSF2, FNDC3A, TMEM263, USF3, MYO6, LCA5, HECTD4, RAD17, ECI2, PEX11A, TAOK1, PTPN13, ZBTB11, ZNF814, CLSTN1, MBD4, ARHGAP6, FANCD2, CTNNA1, RABGAP1, VEZF1, MCF2L, CHLSN, PTPN4, ZC2HC1A, RASEF, RBBP7, GALNT3, PPP4R3B, LONRF1, TLK1, PREPL, FPGT, KDM3A, DLG5, CEP78, BRD1, TCEAL1, TPM4, TRNT1, PKP4, PRKACB, N4BP2, GMPS, TANC1, KCTD3, CD46, EIF5B, TSC22D1, KDM3B, SQSTM1, ZNF292, ANP32B, TSLIG3B, RAD23B, POLD3, PER3, BCL7A, LSM12, DYRK4, ZNF532, TTC19, UACA, TBX3, INTU, AMOT, TAF7, UPF2, WAC, ZRANB1, CKAP5, IQGAP1, ICE2, RPL32, ZNF609, TPRKB, ENOSF1, MSH6, TMA16, NBPF20, SMAD4, C1orf35, KHDRBS1, SMARCD1, MNAT1, MORC4, CCZ1B, GTF2H2C, ATP11C, ZFC3H1, STRN, ELF2, TXNIP, PPP1R9A, ATAD2B, DYNC1I2, BLTP3B, PTK2, RIF1, CAND1, GTF3C4, ANP32E, DARS1, NELFE, BIRC2, DENND1B, ANKRD13A, PJA2, RPL24, GTF2I, UBE2Q2, ZFYVE16, ADAMTS1, PTTG1, ECT2, TAF5, NDUFS1, GGCT, ACAP2, UTRN, PACC1, SDE2, CEP290, RNF145, RALGAPA1, NPEPPS, PIK3CB, NSD2, ARHGAP12, KDSR, CDK12, DIXDC1, NUDT15, CC2D2A, TSLIG2

Column: NIHMS2052781-supplement-7.xlsx-LNCaP95_CDS_710_QI_genes-LNCaP95_CDS_QI_genes
Genes (702): RPL26, SAFB, GGNBP2, SUDS3, FBL, POT1, BAZ2A, LIG3, KIF20A, PDZD8, CDC73, BZW2, GTF2F1, ATAD2B, ARL6IP4, POC5, ATP5F1A, OSBPL1A, NCAPG, P4HA1, ATP5F1E, INTS13, CALR, STAMBP, GNL3, RPS11, CCDC66, BEX2, TSLIG2, INTS6, TPD52, PDHB, DLGAP4, COL6A1, UBE2Q1, CCNB1IP1, WHAMM, EIF2AK1, CEP63, RAB14, RNF214, SPCS2, ANKIB1, PTMS, KCNMA1, WAC, FAM114A1, SCFD1, KIAA1217, TPX2, SIPA1L2, C12orf75, ATXN2, NHLRC2, GPX4, KAT7, MGA, NBPF12, MRE11, RPL32, SLC30A9, IRF2, STAM, BLTP3B, CDK11B, CCDC59, HMMR, TPRKB, CCDC34, ZNG1B, ZNF449, ACBD6, STAU1, CTNNBL1, CDK19, KDM2A, MORC3, EPPK1, CEP290, ZKSCAN1, RNF20, CDCA7L, ZC3H4, YEATS4, HOMER1, ZNF567, MDM4, RIOK3, ELAPOR2, PSME4, ATF3, RESF1, GFM1, BICD1, CLSTN1, MSL1, CDK13, TCEAL9, PPP2R5D, PUM3, PRPF6, NARF, BRD9, YWHAE, RAP1B, ZBTB40, NCBP3, CDYL2, MAGOHB, LRRC37A2, GLOD4, DIAPH2, LETMD1, SECISBP2, LRRC37B, OTULIN, PPFIBP2, CEP192, UBXN1, RAD51AP1, JUND, RNF111, GRIPAP1, ZNF236, ZNF677, ATP5ME, TTC21B, NARS1, ASPH, COPB1, KAT6B, RBMX2, ANKZF1, SNRPD3, SUPT5H, HIVEP1, PRKRIP1, MPC1, ESF1, CANX, OSGEPL1, PACS1, CAB39L, RBM48, TCEAL8, NAT10, PPP1R15B, PDGFA, RTF1, ANKMY2, TADA2B, RPS12, RAB4A, MSL2, MED15, KDM5A, CSNK2A3, GLA, EDF1, RAD21, TAF5, AKAP8, GPATCH1, USP24, BOLA3, ERICH1, LRRC37A, AR, TMEM60, CRBN, TM9SF3, TRRAP, RPS5, UTP14C, LSM14B, RPS23, PSMD4, KDM4A, UBR2, CCDC150, USP25, TNKS, NEDD9, GOLGA5, CENPF, GOLGA8A, LZIC, DMTF1, PPFIA1, PYM1, ZNF217, ARHGAP11A, UBAP2, ADCY6, AKAP13, TAF11, RNF113A, SNX6, MTRF1L, ZMYM5, CENPN, KIF20B, NOA1, FGFR1OP2, TMEM161B, FBXO25, ZNF609, HJURP, SRPK2, IFT81, PWWP2A, DYNC1H1, TAF1D, ACTB, SP100, KIF3B, ZFC3H1, ZMYM6, USP37, CENPK, KIF2C, KMT2B, SLK, CLMN, XPA, PTTG1IP, CEP89, FNTA, ZNF267, ZNF511, CHSY1, PDCD4, SRSF5, KANSL3, PXK, ABL1, SKIL, NBPF11, PPP2R2A, TRA2A, RALBP1, SOD1, KNOP1, PDCD7, ZBED5, FNBP1, RGS12, ZRANB1, GPBP1, INCENP, ZNF24, ERO1B, XPO1, ZMAT2, PMS2, FNDC3B, RBSN, GOLGA2, IST1, RAD54B, SLC4A1AP, CDC42BPB, CTNND1, ITCH, CEP128, BRD10, RUFY2, ZNF644, SELENOK, GGCT, DDX17, CCDC174, PAWR, PRPF3, SYNE2, CDK12, EEF2, RPL35, TIGD7, USP40, SASS6, DLG5, RPL24, ANKRD13A, RBM41, KPNA4, POLK, IRF2BP2, MPPE1, PPP1R10, AKAP8L, RPS3A, CHD1L, RSL24D1, HEATR6, N4BP2L2, PRDM15, UBE3B, RPL41, CYTH1, APPL2, DMAP1, NPIPA1, LYPLAL1, MORF4L1, GNAS, MASTL, NF1, FBRS, TCEAL4, TERF1, HERC1, EPN2, RPL11, ANKRD36C, OS9, GALNT3, NFRKB, KMT5B, DCTN4, CHLSN, MTFR1, SHOC2, DNAJC8, EMSY, MSANTD3, LONP2, ALDH6A1, BIRC6, UBR5, RANGAP1, NFE2L3, THOC2, ZNF764, ANP32B, AEBP2, TIA1, RBBP5, KARS1, FAM76B, MPZL1, ENOSF1, NPAT, EPC1, CEP250, AASDH, RBM15, RPL14, ZNF3, NUCB2, CCDC7, FNBP4, BCAP31, NOP53, CFAP69, CCDC186, TTC6, EXOSC8, ZBTB41, EZR, HACD3, TTK, RBM5, EIF3D, SWT1, CERT1, BRD4, TSC22D1, ETFDH, MRPS35, ARHGAP5, UBN1, NPHP3, LCOR, DIAPH3, HDAC6, RPL21, DDX19B, CWC27, CEP295, POLR3GL, CEP152, GTF3C3, EXOSC10, TANC1, MORF4L2, RNF169, GPATCH11, IK, TFB1M, ATOSA, OXSR1, DYNC1I2, MPLKIP, RRM1, ZNF227, C20orf96, SRPRA, RPS17, MTERF2, BDP1, AFTPH, MTIF3, SRSF11, MYSM1, ATF4, RPS20, SCAF8, IL32, DICER1, RNF19A, MITD1, KATNA1, SNX10, TAF1, SIK2, PPIG, HMGN2, TDRP, PRPF38B, PACSIN2, RERE, MTRFR, R3HDM2, PBDC1, RPL7A, YLPM1, PLXND1, AKAP11, LCORL, NRBF2, ZC3H15, REST, ZMYM2, EAPP, COPS6, PTPRA, CAPN7, SYF2, RPL23, DENND4C, UBE2H, HNRNPH1, RBM22, WEE1, SNX13, WDR44, POLR3D, ZBTB10, IFT74, BRD8, WDR48, BUB1B, GPCPD1, ARL14EP, ZNF281, UBFD1, SMC5, RPL13, LONRF1, PCYT1A, TCF12, TTBK2, LBR, ENO1, PPP2R3C, ZNF844, DOT1L, ERLEC1, NMT2, HSPB1, GON4L, H1-2, WASL, IMMT, MAGED1, SPICE1, STK39, SMIM15, CWF19L2, FAN1, FNIP1, KDM7A, TMOD3, SOCS2, OTUD3, SIL1, ARHGAP12, TRIM33, POLR1D, ATP6V1D, FNIP2, CDC25C, HSP90B1, TUT7, IRF1, CHMP5, CKAP5, TUBGCP2, RPS24, SCOC, KCTD5, CHD3, CCDC77, GTSE1, CEP120, TCF25, EXOC4, DDIT3, LSM14A, SFXN1, DHX40, CCDC107, BNIP3, CPLANE1, TACC2, DOP1A, NFXL1, MPP3, VEZF1, ATP2C2, ACBD3, RND3, RIT1, SECISBP2L, ZKSCAN3, COIL, YTHDC1, ZNF322, METTL6, FBXO16, CLIP1, RYK, STRN, TET2, ITSN2, DNM2, BAZ2B, ASTE1, DNAJC3, STK26, PET117, FAM216A, CWC22, SAFB2, CENPH, TTC19, LRRFIP1, CDC23, ADH5, BTG3, REXO1, IWS1, ZNHIT1, CTAGE4, NONO, ARHGEF5, WASHC4, PRRC2B, POMZP3, WASF2, RPF2, DDX55, LIMA1, SPAG16, THRAP3, ZRSR2, FERMT2, AKAP17A, ECT2, RMP64, NOM1, NCOR2, ITGA6, NAA35, CCP110, FAM193B, CCDC43, BAG3, WRN, GRHL2, ZNF791, MOSPD2, ARHGEF26, RARS1, IMPA1, WDR45B, BTAF1, NDUFS5, RPL7, RPL37, SRP14, GIGYF2, NTAN1, SNX2, POLR2K, GAPVD1, RBM12B, QKI, RBM26, CEBPG, UPF3B, MRPL19, MRPS15, NPIPA7, DGKD, NKAP, TAOK1, KMT2E, PPCS, STRN3, SERF2, IP6K2, PFDN1, CEP85, MSN, ZFP62, MRGBP, CCDC9, SPAG9, HMGN1, TUBGCP3, NDUFV2, MAP7, EGFR, DARS1, CIRSR, CUL4A, TRMT11, DYNLRB1, PPME1, TSC1, LENG1, BAG5, USP3, KIF5B, CLN5, RPGRIP1L, POLR3A, PIR, ACSM3, RTF2, TRIM4, COA8, POLQ, ZNF184, SRP72, MLEC, GPANK1, RPL13A, SRRM1, CASC3, STAG2, BUD31, CEP55, VPS13D, TOGARAM1, LRIF1, IGHMBP2, KIF3A, TASOR, NUP133, MRPS10, ZNF181, RTTN, SRP54, RFX5, TERF2IP, GPBP1L1, TOR1AIP1, CCSER2, PCMTD1, THUMPD1, UVRAG, CCNK, PRDM4, DYNC1LI2, CAND1, RNF216, THOC1, KLK3, RPS6KB1, RBBP6, NEMF, RGS10, AADAT, NBAS, FBXW7, KIF1A, PPP1R12A, CEP57, RAD23B, SKIC3, ACTN4, TOPORS, SMNDC1, TBC1D23, VPS35, KRIT1, APPL1, RPRD2, SLU7
